Gene lists read by software from the paper's tables and supplementary files (Rummagene). Names were converted to human gene symbols, whatever the organism studied; row order is not kept.

Genes (35): BATF, CEBPA, CTCF, ELF1, ELF2, ELF3, ELF4, ELK1, ELK3, ELK4, ERF, ERG, ETS1, ETS2, ETV3, ETV5, ETV6, FLI1, FOXO1, FOXO3, GABPA, GATA1, GATA2, JUN, KLF1, MAFG, MEIS1, NFE2, NFE2L1, NFYA, NFYB, RUNX1, SPI1, TAL1, TFAP4
Column: NIHMS1539602-supplement-2.xlsx-TF_RNA_Protein_Expression-Gene_and_protein_expression_of_critical_erythroid_transcription_factors_and_transcription_factors_identified_by_motif_analysis
Caption: stage (data not shown). There are numerous significant (false discovery rate [FDR] < 0.05; **Table S1**)

Genes (159): A4GALT, ACSBG1, ACTB, AFF1, ANK1, AP3B1, AQP10, ARFIP1, ARMH4, ATP11A, ATP2B4, AZIN1, B4GALT1, BCAS1, BCAS3, BCL11A, BCL2, BNIP3L, BZW2, C1orf105, CASP9, CBFA2T3, CCND3, CD82, CDC25B, CDCA2, CDKL1, CERS6, CNNM2, CNR2, CR1L, CROCC, CTDSPL2, DNAJC13, DOCK8, EEF1A1, EGLN1, ENO3, ERFE, FAM114A1, FAM117A, FAM193B, FBN2, FHL3, FNDC3B, FOXS1, FRMD4A, FYB1, GADD45A, GALNT6, GFI1B, GLIS3, H3-3B, HBB, HBD, HBM, HBS1L, HDDC2, HK1, HSD17B6, HSPA8, HTR4, IKZF1, INSR, ITM2C, KCNN1, KCNN4, KLF16, LMO2, LRRC34, LSM14A, MARCHF8, MOK, MORN1, MTHFR, MTMR3, MYB, MYO16, NCOA4, NDFIP1, NDOR1, NEK4, NFE2L1, NFRKB, NIBAN2, NOXO1, NPRL3, NT5C3A, PAIP1, PDCD5, PFKM, PIEZO1, PLCL2, PLD1, PMS1, PPM1H, PPP1R15A, PPP6R1, PRKAR1B, PRMT6, PROX1, PSD4, PXK, RAB10, RBPMS, RCL1, RGS14, RHCE, RP1, RRM2B, RRP1B, RSPH6A, RTN4, RUNX1, RWDD1, SERTAD2, SETD1A, SF3A3, SMIM1, SMOX, SORBS1, SOX6, SP7, SPACA3, SPTBN1, STK10, STK17A, SWAP70, SYNPO, TAF4B, TBC1D4, TBX6, TENT5C, TEX9, TFR2, TFRC, THRA, TK1, TMC6, TMEM108, TMEM14C, TNFAIP8, TNPO1, TNS1, TRAIP, TRIM58, TUFM, TYMS, UBASH3B, UGCG, UNC119B, UQCC5, VAC14, XPO7, ZBTB16, ZDHHC14, ZMIZ2, ZNF211, ZNF800
Column: NIHMS1539602-supplement-7.xlsx-GWAS_SNP_information-Unnamed_5
Caption: 497 SNPs associated with erythroid cell traits were found in regions of open chromatin (**Table S6**)

Paper: PMC6863094
